Gene lists read by software from the paper's tables and supplementary files (Rummagene). Names were converted to human gene symbols, whatever the organism studied; row order is not kept.

Genes (7): GAPDH HGF IDO1 RPL34 RUNX2 SPP1 VEGFA
Column: bioengineering-10-00567.nxml--Target_Gene
Caption: volume using with 250 nM of specific. The examined mRNA markers are listed in **Table 1**  Sequence of primers used for qRT-PCRβ-ACTOPNKi67RPL34RUNX2ALPOCLGAPDHVEGFHGFTGF β1IDO

Paper: PMC10215619
